Paper: PMC7367265
Gene lists read by software from the paper's tables and supplementary files (Rummagene). Names were converted to human gene symbols, whatever the organism studied; row order is not kept.

Column: 13148_2020_Article_881.nxml--Locus
Caption: in a recent study that used the same genetic dataset as here [24] (Table **1**)  The SNPs selected for the current analyses, along with the names of the nearest genes (if any), and the measures of association (relative risks (RR), 95% confidence intervals (CI), and p values; taken from Tables 1–3 in Ref. [24])8q21.38q24ABCA4FOXE1IRF6KIAA1598MAFBNOG1PAX7SPRY2THADATPM1
Genes (10): ABCA4, FOXE1, GTPBP4, IRF6, MAFB, PAX7, SHTN1, SPRY2, THADA, TPM1
